Paper: PMC3856177
Gene lists read by software from the paper's tables and supplementary files (Rummagene). Names were converted to human gene symbols, whatever the organism studied; row order is not kept.

Column: v1.xml-TABLE_4-Mutation
Genes (5): BRAF CTNNB1 KRAS NRAS PIK3CA
